Paper: PMC7214456
Gene lists read by software from the paper's tables and supplementary files (Rummagene). Names were converted to human gene symbols, whatever the organism studied; row order is not kept.

Column: 41419_2020_2514_MOESM2_ESM.xlsx-circ5615-regulated_genes-Unnamed_1
Caption: Supplementary Table 2
Genes (154): ZNF292, CREG2, SCLT1, PRIM2, SLC3A2, CAMTA1, LPCAT2, DUSP16, MAML2, RHOBTB3, UNC45A, EXOC4, RAB31, PSMB10, PCYOX1, RAB38, HEG1, HOXB3, TAB2, TSLIG3A, PRKCH, CCDC77, CDC42EP1, ERCC6L, LMO7, AREG, F5, IMMP2L, SNX9, TAF15, ISG20L2, NCAPG2, DIPK1A, ZDHHC3, TMEM131, AARS1, TMEM161B, OTUD7B, PCSK9, ZNF467, GPT2, HYCC1, RABGEF1, MBOAT1, SMG9, OSBPL8, EPG5, PCK2, UFL1, BMERB1, ALYREF, TENT5B, TIMP3, GLCCI1, SDCBP, PPL, ARRDC4, NEK2, SLC7A11, PPHLN1, MAN1A1, DPYSL2, KIF18A, PML, TIAM2, DEPDC1B, LIF, LRP4, KAT2B, GRAMD1C, ASNS, CKAP2, IDH1, KCNJ10, TMEM170B, SNN, HNRNPA2B1, CCNG2, SLC7A8, SLC25A20, SSU72, LAMP2, SHROOM2, TBC1D26, CHST1, TNKS, PSAT1, ECE2, SESN2, PER1, RAD18, EZR, RPL31, IFT80, GPD1L, RNGTT, OAT, ATP6V1C1, TMPO, SPIN4, PBDC1, SNX5, PXN, MAP3K1, RALGAPA2, BST2, KLHL24, TLR9, TTK, MID1IP1, RAB8B, PGK1, CLCN3, GJA1, CDKN1B, JKAMP, LZTS1, STK17B, ZFAND5, SPAG9, OXTR, PRELID2, NFKBIB, GDF15, STC1, SCOC, TRIB3, LUC7L3, DDIT3, PICALM, MCFD2, CIP2A, GLCE, NUF2, IFRD2, ICMT, FBXL17, MAGI1, NEBL, RACGAP1, UQCC3, XRN1, RPL15, PRMT6, GPR137C, TENM3, AGFG2, FOSL1, TES, RGS16, PRKAB1, MTUS1, NUCB2, ZNF175
